Paper: PMC9569770
Source: Rummagene, which extracts columns of genes from supplementary tables. Genes are given as human symbols even where the study used another organism, and not in the table's order.

Column: ijms-23-10986.nxml--Gene
Caption: chloroform extraction. Primers used for the PCR amplification of specific genes are shown in **Table 1**  Primers used for the studyODCPAOXSMOXSMSSDSSAT1GAPDH
Genes (6): GAPDH PAOX SAT1 SDS SMOX SMS
